Paper: PMC11733014 (part 3 of 3)
Gene lists read by software from the paper's tables and supplementary files (Rummagene). Names were converted to human gene symbols, whatever the organism studied; row order is not kept.

Column: 41433_2024_3395_MOESM5_ESM.xlsx-kc_correlation_coeff-Gene2
Genes (39): ANO6, BEST3, CACNA1C, CACNA2D1, CACNA2D4, CACNB4, CHRNA6, CLIC4, CLIC5, CLIC6, GABRA2, GABRE, GJA5, GRIA3, GRIK1, HTR3C, HVCN1, KCND2, KCND3, KCNE1, KCNE4, KCNJ12, KCNJ15, KCNJ3, KCNJ5, KCNJ6, KCNK7, KCNQ3, KCNQ5, KCNS2, KCNT2, KCTD12, KCTD14, SCN1A, SCN2A, TRPC6, TRPM1, TRPM2, TRPV2

Column: 41433_2024_3395_MOESM6_ESM.xlsx-Sheet1-Supplementary_Information_Table_6_Hub_genes_predicted_from_the_PPI_network_of_deregulated_ion_channels
Genes (20): CACNA1C, CACNA1G, CACNA2D1, GJA5, KCND2, KCND3, KCNE1, KCNJ12, KCNJ3, KCNJ5, KCNJ8, KCNK2, KCNQ3, KCNQ5, RYR2, SCN1A, SCN1B, SCN2A, SCN8A, SCN9A

Column: 41433_2024_3395_MOESM7_ESM.xlsx-ic_drug_interaction-Supplementary_Information_Table_7_55_were_found_interacting_with_625_unique_drugs
Genes (55): AQP9, ASIC2, CACNA1C, CACNA1G, CACNA2D1, CACNA2D4, CACNB4, CHRNA3, CHRNA4, CHRNA6, GABRA4, GABRE, GABRP, GABRQ, GJA10, GJA4, GJA5, GJC1, GJD2, GRIA1, GRIA3, GRIK1, GRIK3, HCN2, HTR3C, HVCN1, KCNA3, KCNB2, KCND2, KCND3, KCNJ12, KCNJ3, KCNJ5, KCNJ8, KCNK10, KCNK13, KCNK2, KCNQ3, KCNQ5, KCNS2, KCNT2, MCOLN2, MCOLN3, P2RX1, RYR2, SCN1B, SCN2A, SCN8A, SCN9A, TRPA1, TRPC3, TRPC6, TRPM1, TRPM2, TRPV2
